Source: Rummagene, which extracts columns of genes from supplementary tables. Genes are given as human symbols even where the study used another organism, and not in the table's order.

Genes (5): EGFR, ERBB2, FOLH1, SSTR2, VEGFA
Column: ijms-21-01029.nxml--Target
Caption: PET tracers that serve the effective use of (radio)pharmaceuticals in patients with CNS tumors. **Table 2**  Applications of PET tracers for theranostic imaging of CNS tumorsSSTR2NK1-RFibronectinPSMAEGFREGFR and HER-2HER2VEGF

Paper: PMC7037158
